Source: Rummagene, which extracts columns of genes from supplementary tables. Genes are given as human symbols even where the study used another organism, and not in the table's order.

Genes (12): BBS9 C12orf57 C2 C3 C4A C5 C6 C7 C9 PLAC8 SUPT20H TBL1XR1
Column: ic6c04822_si_001.pdf-2-Catalyst

Genes (6): BBS9 C12orf57 C5 C9 PLAC8 SUPT20H
Column: ic6c04822_si_001.pdf-4-Unnamed_1; ic6c04822_si_001.pdf-5-Unnamed_1

Genes (5): H1-2 H1-3 H2BC21 HMX1 RLN2
Column: ic6c04822_si_001.pdf-18-H

Paper: PMC13733269
